Gene lists read by software from the paper's tables and supplementary files (Rummagene). Names were converted to human gene symbols, whatever the organism studied; row order is not kept.

Genes (63): ERBB3 ZNF429 NCOR1 ISX CD79B ERBB2 FAM131B TRRAP PCM1 IKZF1 CBLC FANCA TP53 SETD2 ASXL1 NCOA4 ARHGAP35 GNAS SMARCA4 TRIP11 FAT3 BCL11A FANCE CCND1 AKAP9 MALT1 CNTRL TCF3 PBRM1 HLA-A AXIN1 SMO AFDN ATF1 RGPD3 FOXO3 NOTCH1 PIK3CA PIK3R1 PTPN13 MUC16 EP300 HERPUD1 LATS1 CDKN2C MN1 FGFR4 CREBBP CHD2 DNMT3A RARA JAK1 HOXA11 PDE4DIP TSC1 KMT2A TRIM33 RNF213 SETD1B APC AMER1 BUB1B MYH9
Column: jci-134-170559-s168.xlsx-S_T_S4-Unnamed_13

Genes (745): RACGAP1 CHPF2 SPTBN4 NPW NUP210 SLITRK5 IP6K3 ERCC6L PPRC1 FSCN1 MCM6 UNC5D NCKAP5L SLC12A8 EXO1 VIPR2 TROAP HK2 NNMT MS4A14 POMK PMEL HMCN1 CDK15 CEP192 KIF18A NTSR2 SERPINB9 MNDA ABCB4 SEPTIN11 SATB2 PSTPIP2 OLFML2B DBF4 SCRT1 CD276 BRI3BP TEDC2 CDC20 PCDHB12 RALGDS ADGRG6 H2BC6 GLDN CPE CLN6 IQGAP3 NCAM1 DUOXA1 FLNC PCDHB9 TNFSF9 ELOVL4 FIGNL1 MGARP H2BC18 ALDH1A3 HSPB8 CAPN3 NUPR1 H2BC3 CTSS RGS20 RAP2B TSPAN10 CHRNA6 SLC8A2 CORO6 MKI67 CLSPN HMOX1 APOBR EDA2R ESCO2 TM4SF19 PLA2G4C HK3 INSIG1 CKB CHEK1 LMO3 CD53 SLC7A5 C3 SMOC1 EEF1A2 TACC3 PPP1R3G SLC38A1 HGSNAT XKR4 CPNE5 RRAGC OSTM1 MCM4 ATP2B2 GINS3 WASHC5 STX3 KIF11 CHD5 PCDHA10 ZFAND4 H3C6 CAVIN4 AP1S2 PPARG SST SLC7A2 RIMBP2 MYBL1 PLXND1 LRR1 LAMA4 CENPA H2BC8 MLKL TNFRSF11B FBXO32 GREB1 PPP1R37 ASPM PBK ABCC2 OSM TNFAIP6 H3C11 NIN JSRP1 SCN1B CCNB2 PCDHGA6 ANO10 NSMCE2 GPR143 GLA CLEC7A KIF2C CCDC13 LRP12 TRANK1 MCTP1 LRP8 LRRN4CL IFITM10 TNFRSF1B TBC1D2 GDF11 ATP6V1C1 CCNA2 SERPINA7 APBB1IP CD300A WNT9A SMC2 DYDC2 MELTF ABCC5 FCGR1A TUBB4A PTPRS BRCA1 LBP TMEM181 ATP8B3 PCSK1 SLC9B2 PCDHA11 LIMK1 KIF4A CELF2 CEP55 TK1 ESPL1 CAMK2N2 GPIHBP1 MIS18A CDCA2 CDH11 PRELID3A ARMCX2 ARHGAP22 CD93 NDRG4 ZNF382 CCNF MTCL2 CDT1 WHRN OAS1 EMILIN2 PLA2G7 RRAGD CDH2 BLNK CDC25B CDC25C SPINK2 PFKP FEN1 SRXN1 SOX11 FBXO30 SYNM FN1 TM4SF4 MAGED1 DUSP4 PCDHGA1 G6PD CHTF18 VEGFC SLC35E4 FBLN2 PON2 CCNB1 ILF3 NAGPA H2AC8 IL1RN CLCN7 MTHFD2 CENPU MAD2L1 SPDL1 MRGPRE RELT REEP4 STOX2 PIK3R5 ANGPTL2 NCAPH COXFA4L3 FAM171B E2F1 CYP3A5 MYO5A BARD1 HCN4 HOXA11 OSBP2 DLGAP4 GAREM2 SHROOM2 DISC1 GRAMD1A CEMIP UBE2T P2RX7 ZWINT TMEFF2 ESYT1 SOAT1 P2RY13 TYRP1 COL5A1 CENPH RUNX1 KCTD17 BUB1 CCNE1 RASD2 TREM1 ADAMTS2 PIEZO2 GINS2 CDH17 GPR68 STIL C5AR1 AKR1B10 DNAJC27 NEFL CDKN3 PCDHB16 RECQL4 FBXO10 AURKB HROB CKMT2 DMXL2 SCG2 SMPDL3B NCKAP1L AURKA JAZF1 GPR34 PRR11 B3GNT5 TIFA CHEK2 CENPW SACK1D PPP1R3C DIRAS2 NOVA1 PIF1 LEFTY2 PRDX4 PCDHGC5 CDCA7 CDCA8 TRIP13 CCN3 FABP5 ADAMTSL5 SIRPA RIPPLY3 ASF1B CD44 CDC45 CRACD HSF4 MS4A7 TRIB3 GINS1 LINGO4 MAP1A CCR5 PCDHGC3 FJX1 MIS18BP1 SSPN PLXNA4 NOL3 KNL1 LHFPL2 DUOXA2 RAD51 DVL2 HELLS MLPH P3H1 RHOU SLFN12L PRKAG2 RRM2 GPR157 ADM RELL1 TPX2 RANBP17 GPRIN1 FIRRM ALDH1L2 GNS COL6A3 ZFYVE26 FOXM1 PLK1 MELK PCDH20 SHISA9 ZC3HAV1 CAMKK1 GPR173 SNPH SPACA1 KIF18B CD1D MYOF CNR1 LMNB1 PSAP PARPBP CP NPC1 FAT1 BCAN SPNS1 SLC6A12 CYGB SCX DCLK2 CTSK TM6SF1 TBX15 KIF20A ATAD5 NRCAM ARL11 GRN ICA1L NTNG2 SLITRK2 TGIF1 HTR2B CARMIL3 TRIM59 LGALS3 RAD54B LRP1 RAD51AP1 TLR6 RTN4R STT3B MASP1 LCN2 ABCA1 SERPINA3 RNF223 SGO1 RGS1 FGF2 CDCA3 FKBP10 COL5A3 CENPK TBC1D16 PCDHA5 LAPTM5 PHLDA3 TMEM268 PYGO1 KLHL21 BRINP1 ARMCX6 PKM ITGAM TTK KNTC1 CCDC74A POFUT3 SIRPB1 F7 GXYLT2 UAP1L1 MAP1B SGO2 CDK1 C1QB SLFN12 PLXNA1 ZFPM2 CADM3 GAB3 ATP1A3 HEXA H1-5 ITGAX COLEC12 RNF180 CD22 RAD54L LAYN RFC3 BUB1B CAPN15 CKAP2L MSANTD3 PTGFRN TUBA8 PRUNE2 CSTB SCARA3 SLC15A4 SLC11A1 INCENP PCDHB14 MYO1F HMMR HJURP NLRC5 VAT1 GPBAR1 SHISAL2A H3C7 NUSAP1 MS4A6A SNX10 KIF1A ANKRD1 SPSB1 SLC6A1 MSR1 P4HA3 IRS2 SLC38A7 CDKN2C ANXA1 EPHA5 NCAPG2 HILPDA ZFHX4 DCLK1 MXD3 IGF2R PLK4 CD14 BACE2 ENO2 MMP12 C9orf72 SV2B GBE1 IL1R1 CARD9 CLEC5A CYP11A1 LOXL2 EFCAB13 SCN3A SEPTIN8 MARCKS PABPC4L ANLN SIPA1L2 CDKN2B NLGN1 RGS19 ANGPT2 CLEC2D KDELR3 MMP14 NEIL3 CYBB POPDC3 NPTXR RUNDC3A CEBPB PLIN4 DIPK2A KLHL30 SACS GDPD1 SLFN13 CDK5RAP2 ENO3 FASN UBE2C SNAP25 CD109 SPON2 TLR2 ADGRG2 H2BC5 H3C13 PPM1H TREM2 CD5L CFAP20DC ORC1 SYTL2 CSF3R SH3PXD2B LXN PLCXD2 ANKRD23 GPX8 PIMREG CXCL16 TOP2A H2BC4 GPR19 H1-3 PCDHGA3 DLGAP5 MTCL3 SERPINE2 LMAN1L HLCS NID2 IGDCC4 AFF2 IGFN1 CDC7 HFE NUF2 CKAP2 DTL CCDC93 B3GLCT SKA3 GRAMD4 GNPTAB H4C9 DOK7 ATP6V0A1 COL1A1 PKMYT1 PRC1 IFRD1 BCL2A1 STAB1 GLI3 DOK1 MYO7A RPP25 CD84 SLC44A5 PTGDS FNIP2 JPH1 SLC35G2 FCGR2A ADCY2 YWHAH PDE6B GPNMB CDCA5 STX11 VCAN PLXDC1 TLR8 C4orf46 POLE SYNJ2 LIN7A APAF1 HPS4 SLC20A1 FCGR2B PWWP2B TMIGD3 SLC16A6 SLC38A12 PCDH1 FNDC4 CD300C SLC16A3 RAB27A C1QC PCDH10 CCSAP SLC7A11 PSG4 BCL11A CORO1C GTSE1 ZXDC TICRR EPDR1 RASSF8 GLRB SNCB GDF1 TNIK MSC SQSTM1 AHNAK2 EFR3B MMS22L ADCY7 MYOT CTHRC1 SMOX QPCT HIF1A E2F8 CARD14 RIMS2 MCM2 SIX1 MBP FNIP1 GPR146 LGALS3BP KLHL13 GAS2L3 EPHA7 PTCHD4 DOK5 PLEC MAP7D3 LOXL4 CENPN DDIT3 PCDHB10 H3C3 FSD2 ZNF469 PCDHB6 FLG BMP1 BIRC5 KIF20B USP51 TMEFF1 GRID1 H2BC13 RAD18 FAXC NCAPG C18orf54 OIP5 TIMELESS CENPF TMEM273 KIF14 POLA1 DEGS1 C3AR1 CHAF1B DIAPH3 PXDN SLC16A1 BTK CREB5 CDC6 KBTBD7 EDIL3 NEK2 PNMA2 SEPTIN3 GNA13 HHATL SLC39A6 MARK1 EEF2K PCLAF PCDHB2 AJM1 FCGR2C TTC39A ADAM8 CAPN6 LEFTY1 PCDHA3 PCDHAC1 STAC2 MAP3K12 FNDC10 RNFT2 CX3CR1 OLFM2 TMEM144 CHAF1A RNF213 CKLF SLC1A6 NCF1 CDHR1 MREG CTSC CDH24 PDE7A DPP7 CIB2 MAP3K20 LAMC1 TNFRSF9 SIRPG BHLHE41 RHOBTB3
Column: jci-134-170559-s168.xlsx-S_T_S12-Unnamed_1

Genes (326): MTURN TGM1 FADS6 XYLB SYTL3 IGFALS HOXD8 EFHD1 PRDM16 RNF152 UGT1A4 CMBL TMEM221 ROGDI TNFSF10 ECHDC3 THNSL2 PRODH2 ESPN SLC43A2 MME SLC7A8 CYP26B1 DHRS4L2 PRKCZ NCOA7 MSRA GLYCTK NIPSNAP1 LDHD AVPR1A PAH ERICH4 ELMO3 MPST GPD1 UGT1A5 YBX2 LOC102723475 FAH KCNK5 CASR NHERF4 CYP3A4 SLC16A13 CRYM FGF9 SARDH CGN RTP3 TLE2 GCDH MTTP PC GGTLC2 SLC16A5 CWH43 ACOX2 CLTRN SLC5A2 MARCHF10 TCF24 CIDEB SEMA5A ADRB1 CAMSAP3 ARHGAP8 CES2 ACAD11 TTC36 PODXL ALDH4A1 BAIAP3 HS3ST3A1 HAAO TIMP3 TMPRSS2 SLC6A19 PAK6 IVD MLXIPL TM6SF2 PROM1 ISOC2 SFXN2 EDAR ALDH3B2 SLC1A1 TRPV4 MST1 SLC8A1 SLC16A9 SMIM24 SVOPL GRIP2 TINAG CUBN CA12 TTPA TJP3 DAO CYP4F12 R3HDML MNMIP1 MAL SLC26A1 GLTPD2 ANGPTL3 KSR2 TFAP2A XPNPEP2 ALDH8A1 WT1 TLN2 ENOX1 NAT8 EXOC3L2 GFRA1 LAMC3 LIMCH1 WNK4 FBP1 ZMYND10 KLHL3 GALNT3 RAP1GAP PBLD F5 DUSP9 PLN PXMP2 GLYAT HADH SLC25A42 STK32B ARHGEF3 SH3YL1 NLRP6 AVPR2 DLEC1 KHK DNAJC12 GPT2 HOPX GNMT RAB11FIP4 SLC22A1 ALDOB ESRP1 MKRN2OS AMN TMEM220 HOXD9 CISH HMGCS2 BHMT2 LLGL2 SCNN1G CLDN10 SCRN2 SLC2A5 CA4 ESRRG NAALADL2 CNTD1 REN INMT RAB25 PDZRN4 VIL1 DPYS LRRC19 ECI2 ADGRF1 UPB1 HLF NMRK1 PRR15L MBOAT2 PCYT2 CDA DCXR PM20D1 CGREF1 AFM IYD GSTZ1 PPP1R16B RAPGEF3 B4GALNT3 AKR7L ANPEP DHRS4 HNMT NOS1AP SLC27A2 TOX3 MAGIX SLC25A10 TMEM106A WSCD2 ERRFI1 SELENBP1 ECHDC2 SLC25A45 SLC7A7 HPN ACAA1 SLC60A1 TMEM52B DMGDH IER3 ARHGEF16 GK OMD NPHS1 UNC5C EAF2 NPNT NR1I3 AQP7 RSPH9 FAM222A GGTLC1 SACK1F WDR72 SLC23A1 PDE8B DDC RNF186 HS3ST3B1 ATP6V0D2 PRR5-ARHGAP8 SLC22A23 TCF21 SUSD2 KIAA1191 CDHR5 IHH BPHL ANKS4B TMEM25 PCK1 VTCN1 NOX4 BDH2 C1orf116 SHMT1 CHADL TFCP2L1 ZNF750 GHR HDHD3 IPCEF1 SLC17A3 SLC2A9 CACNB2 SLC27A5 CLDN8 SPATA2L LOC102724197 UGT1A3 GAMT TKFC HGD AMT SLC7A9 PANK1 ATP6V0A4 DHDH CNDP1 SEMA3G PITPNM3 FGF1 ILDR1 ABCA4 NEDD4L FGFR3 OXGR1 CYP4A22 SLC2A2 BEND5 TSPAN33 TPMT SUGCT GATA2 HOXD10 ATP6V1B1 FRG2C ABAT PDZK1 SLC22A12 CGNL1 MYMX DNAI4 SOSTDC1 FAM107A SLC16A11 ACOT4 BKGD DEPTOR CHDH ACBD4 CYP3A7 SLC22A8 RALYL PTER CYP4A11 GATM TRIM7 AGXT2 CADM4 CRYL1 MPL REEP6 ACADM TFAP2B WFDC2 ABHD14B MECOM C1QTNF12 SLC22A13 APOA2 MYCBPAP KCNQ1 CYP51A1
Column: jci-134-170559-s168.xlsx-S_T_S13-Unnamed_1

Genes (40): FNIP1 DDIT3 RRAGD SPON2 ANGPTL2 BHLHE41 GNA13 IGFN1 VAT1 PRKAG2 EPHA5 AHNAK2 RIMS2 HMOX1 CLCN7 NSMCE2 TSPAN10 PDE7A TK1 DVL2 SOAT1 SLC20A1 SH3PXD2B RRAGC PPM1H HEXA NCAPG2 FSD2 TBC1D2 TM4SF19 SLC6A12 SQSTM1 HIF1A GPR143 SPNS1 HK2 MLPH STX3 RUNX1 GPNMB
Column: jci-134-170559-s168.xlsx-S_T_S14-Supplemental_Table_S14_List_of_putative_direct_targets_of_TFE3_fusion_proteins_predicted_through_RNA-Seq_and_ChIP-Seq_integration_analyses

Paper: PMC10977987
